Paper: PMC5358774
Source: Rummagene, which extracts columns of genes from supplementary tables. Genes are given as human symbols even where the study used another organism, and not in the table's order.

Column: main.nxml--Gene_of_interest
Caption: receptor gene nor in any of the genes for the binding proteins tested (IGFBP1-6) (**Table 3**)  Relative gene expression values for genes tested in piglet frontal cortex. Columns show approved gene symbols, fold change from control to test animals, t statistic and p value of the paired t-testIGF-1BDNFIGF1RIGFBP1IGFBP2IGFBP3IGFBP4IGFBP5IGFBP6CSF1
Genes (9): BDNF, CSF1, IGF1R, IGFBP1, IGFBP2, IGFBP3, IGFBP4, IGFBP5, IGFBP6
